Paper: PMC11752939
Source: Rummagene, which extracts columns of genes from supplementary tables. Genes are given as human symbols even where the study used another organism, and not in the table's order.

Column: 12967_2025_Article_6067.nxml-Table_2-Gene
Genes (9): DLX2, EYS, SYNGR3, ZNF696, NR2F2, ZNF493, LONP1, EBF3, OLIG2

Column: 12967_2025_Article_6067.nxml-Table_3-Gene
Genes (10): AOPEP, MLLT1, SF3A2, OLIG2, EPHB3, PRIMA1, LIPI, LITAF, ZNF493, SYNGR3

Column: 12967_2025_Article_6067.nxml-Table_4-Gene
Genes (25): GPIHBP1, AQP12B, SHANK1, PTPRG, SIM2, CFAP46, MAFB, TMEM18, MYF6, E2F8, MAPK8IP2, NPIPB7, RNF223, CAMTA1, CDCP1, PRIMA1, MMP14, SACK1F, IRX1, ZNF716, EDIL3, KLHL23, ZNF696, HOXD3, GRM7

Column: 12967_2025_6067_MOESM1_ESM.docx-0-Gene
Genes (32): AOPEP, LITAF, SF3A2, KIF26A, LIPI, MAFB, ITGB2, LONP1, CAMTA1, ZNF493, MLLT1, NR2F2, DRGX, CD8B2, ADGRD2, CPN2, DLX2, SHH, EPHB3, ZNF696, SEPTIN9, GFM2, EBF3, OLIG2, BRD1, PRIMA1, EYS, HACD1, TBX20, GPR35, SYNGR3, GRTP1

Column: 12967_2025_6067_MOESM1_ESM.docx-1-Gene
Genes (25): BRD1, LONP1, ADGRD2, SHH, PRIMA1, CAMTA1, SYNGR3, GFM2, ZNF696, LITAF, NR2F2, HACD1, MLLT1, SEPTIN9, DRGX, MAFB, ITGB2, KIF26A, GRTP1, EBF3, SF3A2, EYS, EPHB3, AOPEP, DLX2
